Gene lists read by software from the paper's tables and supplementary files (Rummagene). Names were converted to human gene symbols, whatever the organism studied; row order is not kept.

Genes (1441): AAK1, AARS1, AARSD1, ABCE1, ABI3, ABLIM1, ABTB3, ACER3, ACO1, ACOT7, ACOX3, ACP6, ACSF3, ACSM2B, ACTR1A, ACTR3C, ACVR2B, ACYP1, ADA, ADAM15, ADAM9, ADAT2, ADCY7, ADD2, ADGB, ADGRE5, ADGRF1, ADGRL1, ADISSP, ADK, AFDN, AFF1, AFF2, AGA, AGFG1, AHCY, AHR, AIMP2, AK3, AKAP6, AKAP9, ALDH1L2, ALG11, ALG9, ALKBH2, ALKBH8, ALYREF, AMDHD2, AMPD3, ANKRD12, ANKRD26, ANKRD30BL, ANKRD6, ANKRD9, ANKS6, ANP32E, ANXA1, ANXA7, AOAH, AP1G2, AP1M1, AP2B1, APC, APH1A, APRT, ARF1, ARF4, ARGLU1, ARHGAP17, ARHGAP5, ARHGEF2, ARHGEF5, ARID3A, ARID3B, ARID4B, ARID5A, ARID5B, ARIH1, ARL5A, ARL6IP6, ARNT, ARPP19, ARRDC1, ARSG, ASAP1, ASB1, ASB6, ASMTL, ASNS, ASPA, ASPH, ATE1, ATG2B, ATG4A, ATG4C, ATL3, ATM, ATP11A, ATP12A, ATP13A1, ATP1B1, ATP1B3, ATP2B1, ATP2C1, ATP5F1A, ATP5F1B, ATP6V0A1, ATP6V0A2, ATP6V1A, ATP6V1B2, ATP8B4, ATXN1L, ATXN3, BACH2, BANF1, BASP1, BATF3, BAZ2A, BBOF1, BBS4, BBS7, BCAP31, BCCIP, BCL2, BCL2L11, BCL6, BCL9L, BCOR, BDP1, BEND5, BEX3, BMF, BMP8B, BMPR1A, BOLA2-SMG1P6, BPHL, BPNT1, BRAF, BRD10, BRD3, BROX, BTBD19, BTG1, BTLA, C17orf75, C2CD5, C3, C3orf18, C5orf24, C6orf163, CA5B, CAMK4, CAPN2, CAPS2, CARHSP1, CARS1, CASP8, CASP8AP2, CAVIN1, CBX2, CBX5, CBX6, CCBE1, CCDC141, CCDC152, CCDC18, CCDC22, CCDC39, CCDC80, CCDC82, CCDC88B, CCL22, CCM2, CCND3, CCNE1, CCT2, CCT4, CD109, CD28, CD38, CD48, CD59, CD68, CD81, CD84, CDC14A, CDC25C, CDC42EP3, CDCA7L, CDK10, CDK5, CDK5RAP2, CDKL5, CDKN3, CDYL2, CEACAM1, CELSR3, CEP89, CEP97, CFAP44, CHCHD2, CHCHD3, CHD2, CHD8, CHEK2, CHMP7, CHST3, CHSY1, CHURC1, CIAO2A, CIITA, CIZ1, CKAP2L, CKS2, CLCN7, CLEC2D, CLIP1, CLIP4, CLMN, CLN5, CLOCK, CMC2, CNEP1R1, CNIH4, CNN3, CNOT10, CNOT6, CNTNAP1, COA8, COASY, COG1, COMMD3, COPA, COPG1, COPRS, COQ3, CORO1B, COX11, COX6A1, COX7A2, COX7A2L, COX8A, COXFA4L3, CPEB4, CPLANE1, CPOX, CPSF1, CPSF7, CRELD1, CRIP1, CROCC, CRTC3, CRYBG1, CSF1, CSPP1, CST7, CTAGE4, CTLA4, CTNNAL1, CTSZ, CTTNBP2NL, CUX1, CXCR6, CYC1, CYCS, CYP1A1, CYP24A1, CYTIP, DAG1, DAP, DBT, DCLRE1C, DCUN1D5, DDHD2, DDIAS, DDR2, DDX1, DDX24, DDX39A, DDX56, DDX60L, DENND11, DENND1A, DENND6B, DERL1, DERPC, DESI2, DFFA, DFFB, DGCR2, DHX16, DISC1, DISP2, DIXDC1, DLG1, DLG3, DMAC2L, DMTF1, DMWD, DNAH11, DNAH17, DNAI4, DNAJB5, DNAJC18, DNAJC19, DNAJC4, DNAJC5, DNASE1L1, DNMT1, DNPH1, DOCK10, DPH2, DPH5, DPP7, DPP8, DPY19L1, DPY19L4, DPYSL3, DTD2, DTNB, DUSP5, DYNC2I1, DYRK2, E2F1, E2F4, EBNA1BP2, EBP, EBPL, ECHDC1, ECHDC2, EDARADD, EDEM1, EED, EEF2K, EFL1, EFR3B, EGLN1, EGR3, EHD4, EIF1AD, EIF1AX, EIF3CL, EIF4E2, EIF5A, EIF5A2, EIF6, ELF4, ELK4, ELOC, EMC8, EMILIN2, EMSY, ENGASE, EPAS1, EPS8, EPSTI1, ERAP1, ERC1, ERF, ERN1, ERO1B, ESRRA, ETHE1, EVI5, EXOG, F11R, F8A3, FAABTP, FABP5, FAHD2A, FAM107B, FAM111A, FAM133B, FAM153A, FAM169A, FAM76A, FAM76B, FANCD2, FASN, FASTKD2, FASTKD4, FAU, FBF1, FBXO31, FBXO34, FCHSD1, FCRL5, FEN1, FERMT3, FEZF2, FGF13, FH, FHOD1, FIG4, FKBP4, FLNB, FLVCR1, FMC1-LUC7L2, FOSL2, FOXF2, FOXN2, FRA10AC1, FRK, FSCN1, FSIP2, FURIN, FUS, FUT7, FUT8, FYCO1, FZD3, G0S2, G2E3, G3BP1, GABPB2, GABRG2, GADD45A, GALC, GALNT4, GAN, GANC, GARRE1, GATD1, GBE1, GBP4, GCN1, GCNT1, GDAP2, GDE1, GEMIN5, GEMIN6, GEN1, GGCX, GGT1, GIMAP1-GIMAP5, GINS2, GIT1, GJC1, GK, GLG1, GLO1, GLOD4, GLRX3, GLUL, GMFB, GNA15, GNAI1, GNB5, GNE, GOLGA8N, GOT2, GPHN, GPR171, GPR35, GPR68, GPR85, GPT2, GRIA3, GRK2, GRPEL2, GRWD1, GSDMB, GSTM3, GTF2H5, GTF3C3, GTF3C4, GTF3C6, GUK1, GYPA, GZMB, H1-3, H2AC19, H2AZ1, H2BC26, H2BC3, H3-3B, H3C1, H3C13, H3C14, H3C15, H3C3, H3C4, H3C7, H4C1, H4C14, H4C16, H4C2, H4C3, HACD3, HAUS5, HAUS6, HAVCR2, HDAC10, HDGF, HEATR5A, HECTD2, HECTD4, HECW1, HECW2, HEG1, HERC1, HERC5, HHLA1, HIF1AN, HIGD1A, HIPK2, HLA-A, HLCS, HMGA2, HMGB3, HMGCR, HMGN4, HNRNPD, HPS3, HSD17B12, HSPA1B, HSPA4, HTATIP2, HYCC1, HYCC2, HYOU1, IARS1, ICAM1, ICE1, ICMT, IDH2, IDH3A, IFI6, IFIT2, IFITM1, IFNG, IFT27, IFT80, IKBKG, IL10RA, IL13, IL17F, IL21, IL21R, IL23A, IL2RA, IL6R, IL6ST, IL7R, ILF2, IMMP1L, INCENP, INPP5B, INPP5D, INPP5K, INSIG2, INTU, IP6K1, IQGAP1, IREB2, IRF8, ISG20L2, ISM1, ITGA3, ITGAM, ITGB1BP1, ITK, ITM2A, JAML, JMJD6, JRK, KANTR, KAT6A, KAT8, KATNIP, KCNC3, KCNJ3, KCNK6, KCNMB3, KCTD2, KCTD9, KDM1B, KDM2B, KDM3A, KDM3B, KDM6B, KDM7A, KIAA0040, KIAA0513, KIF15, KIF21A, KIF5C, KIFBP, KIFC3, KLC2, KLC4, KLF6, KLHL12, KLHL24, KMT2A, KMT2B, KPNA5, KSR1, KYAT3, LACC1, LAMB3, LAMTOR4, LANCL1, LAX1, LEPROT, LETM2, LGALS1, LGALS9, LHFPL6, LIF, LIPA, LLGL2, LMBRD2, LMNA, LMO7, LPCAT1, LPGAT1, LPIN1, LRBA, LRIG1, LRIG2, LRRC32, LRRC37A2, LRRC59, LRRC75A, LRRK1, LRTM1, LSM11, LSM8, LTA, LY75, LYRM4, MAGT1, MAML1, MAN1C1, MANF, MAP1S, MAP2K3, MAP3K13, MAP3K3, MAP3K8, MAP3K9, MAP4K3, MAP4K5, MAPK9, MARCHF5, MARS2, MAST4, MCTS1, MCUB, MDC1, MDH2, MED13, MED27, MED28, MED29, MED8, MEF2C, MEGF11, MEIS2, MELTF, METTL17, METTL26, METTL4, METTL8, MEX3C, MFNG, MGA, MGST2, MIA2, MICOS13, MID1IP1, MIDEAS, MIEN1, MIF, MIF4GD, MINAR2, MIPOL1, MIS12, MIX23, MKLN1, MLLT3, MOB4, MPP3, MPZL1, MRPL14, MRPL15, MRPL19, MRPL30, MRPL35, MRPL4, MRPL42, MRPL46, MRPS14, MRPS16, MRPS18B, MRPS23, MRPS26, MSI1, MSL3, MT-ATP6, MT-ATP8, MT-CO2, MT-CYB, MT-ND1, MT-ND2, MT-ND4, MT-ND4L, MT-ND5, MT-ND6, MT2A, MTCH1, MTERF1, MTF1, MTIF2, MTMR14, MTMR4, MTOR, MTPAP, MTR, MTX1, MYADM, MYNN, MYO1B, MYO1D, MYO1E, MYO1G, MYSM1, MYT1L, MZT1, MZT2A, NAA20, NAA25, NAA30, NAB1, NAGK, NBPF15, NBPF19, NBPF26, NCAPH2, NCF4, NCKAP1L, NCKAP5L, NCOA6, NDFIP2, NDUFA13, NDUFA8, NDUFA9, NDUFAB1, NDUFAF5, NDUFB5, NDUFB8, NECAP1, NEDD4L, NEK7, NELFB, NEMF, NEMP2, NES, NFAT5, NFATC2IP, NFE2L1, NFE2L3, NFKBIA, NFKBIE, NFRKB, NFS1, NHERF1, NIPA2, NIPBL, NIT2, NKIRAS2, NKRF, NLE1, NME1, NOC2L, NOL6, NOL8, NOP16, NOPCHAP1, NOSIP, NOTCH2NLA, NPHP3, NPIPB7, NPLOC4, NR2C1, NR3C1, NRN1, NRSN1, NSD1, NSD3, NSRP1, NSUN2, NT5C2, NT5C3B, NTAN1, NTPCR, NUB1, NUCKS1, NUDCD1, NUDCD2, NUP214, NUP58, NUP98, OASL, OAZ1, OGFOD3, OPRM1, ORMDL3, OSBPL3, OSM, OSTC, OSTM1, OTUB1, OTUD7A, OXCT2, P2RX5, P4HB, PABIR3, PACS1, PAFAH2, PALM2AKAP2, PANK3, PARK7, PASK, PBK, PBX1, PCNX3, PCSK5, PCSK7, PCYT2, PDCD2, PDCD5, PDE3B, PDGFA, PDHB, PDLIM5, PDXDC1, PDXK, PEAK1, PELI1, PEX16, PFDN1, PFKFB4, PFKM, PGAM1, PGAP1, PGRMC1, PGRMC2, PGS1, PHB2, PHC1, PHC2, PHC3, PHF12, PHF19, PIBF1, PIGA, PIGG, PIGT, PIK3CG, PIP4P2, PIP5K1B, PITPNC1, PKD2, PKNOX2, PLA2G6, PLAGL1, PLB1, PLCG1, PLCXD1, PLEC, PLEKHG1, PLLP, PLS1, PLXNA3, PMS1, PNLIPRP1, PNMA8C, PNPLA6, PNPLA8, POGLUT1, POGLUT3, POLE, POLG, POLR1D, POLR3B, POLR3C, POLR3G, POM121C, POMGNT1, POU2F2, PPAT, PPM1B, PPM1F, PPM1M, PPM1N, PPP1R13L, PPP1R16A, PPP1R18, PPP1R21, PPP1R37, PPP1R3B, PPP2CB, PPP2R1A, PPP2R2B, PPP2R3A, PPP5C, PPP6R3, PPT1, PRCC, PRCP, PRDM1, PRDX1, PRDX3, PRDX6, PREB, PRKAA1, PRKAR1B, PRKCA, PRKCB, PRKCD, PRKCI, PRKD3, PRMT1, PRPSAP2, PRR14L, PRRC1, PRRC2A, PRRC2C, PRSS23, PSAT1, PSMA5, PSMA6, PSMB2, PSMB3, PSMB6, PSMB7, PSMB9, PSMD5, PSMF1, PSTPIP2, PTCH1, PTGES3, PTGFRN, PTPN23, PTPRA, PYCR2, PYHIN1, QSER1, RAB10, RAB11FIP4, RAB1A, RAB3GAP1, RAB5B, RAB5C, RAB8A, RABGAP1L, RAD51D, RAD52, RANBP10, RAP2C, RAPGEF1, RAPGEF2, RARA, RASA4, RB1, RB1CC1, RBM20, RBM27, RBM41, RBM4B, RBSN, RCC1L, RELA, RELCH, REPS2, RERE, RETREG2, RETREG3, REX1BD, RFX3, RGPD2, RGS3, RGS9, RIC1, RIMBP3B, RIMBP3C, RIMKLB, RIN3, RIOK1, RIPK2, RNASEH1, RNF10, RNF11, RNF111, RNF114, RNF13, RNF141, RNF144A, RNF150, RNF214, RNF24, RNF7, RNPC3, ROM1, RORC, RPIA, RPL10, RPL13, RPL18A, RPL35A, RPL37A, RPL39, RPL3L, RPL9, RPP25, RPP30, RPS10-NUDT3, RPS13, RPS14, RPS15, RPS19, RPS19BP1, RPS21, RPS28, RPS29, RPS5, RPS6KA6, RPS6KB1, RPS6KC1, RPSA, RREB1, RRP12, RRP7A, RTN4IP1, RTTN, RUBCN, RUMY3, RXRA, S100A4, S100A6, S1PR1, SACK1A, SAMD12, SAP18, SAP30BP, SAP30L, SATL1, SAV1, SBF1, SCD5, SCRIB, SCUBE1, SDHAF3, SDHB, SDHC, SDK1, SEC14L1, SEC61G, SEL1L, SELENOK, SELENON, SEMA7A, SEPHS2, SERF2, SERP1, SERPINB1, SESN3, SESTD1, SETBP1, SETD1A, SETD2, SETD5, SF3B5, SFI1, SFR1, SFSWAP, SFXN1, SFXN2, SGK1, SH2B3, SH2D1A, SH2D4A, SHQ1, SIAH2, SIGMAR1, SIKE1, SIRT1, SIRT7, SKA3, SKI, SKIL, SLAIN1, SLAMF7, SLC12A4, SLC1A5, SLC25A15, SLC25A23, SLC25A25, SLC25A3, SLC25A32, SLC25A44, SLC25A53, SLC25A6, SLC26A4, SLC2A1, SLC30A4, SLC35B1, SLC35B4, SLC35H1, SLC37A4, SLC38A9, SLC44A2, SLC68A1, SLC6A1, SLC6A20, SLC75A1, SLC7A5, SLC8A1, SLFN12L, SLX1B, SMAD4, SMARCB1, SMARCC1, SMC5, SMCHD1, SMIM12, SMYD4, SNAP23, SNAPIN, SNN, SNRPB, SNRPD2, SNTB2, SNX19, SNX3, SNX8, SOCS3, SOCS4, SON, SP110, SPAG16, SPATA13, SPCS2, SPDYA, SPECC1, SPINT2, SPIRE1, SPOPL, SPOUT1, SPTAN1, SRCAP, SREBF1, SRGAP2C, SRGAP3, SRGN, SRPK2, SRRD, SRRM2, SRSF9, SRXN1, SSBP1, SSBP2, SSBP3, SSR1, ST3GAL1, ST6GAL1, ST8SIA4, STAG1, STARD8, STARD9, STAT1, STAT4, STAU2, STC2, STK11, STK40, STOML2, STRAP, STRIP2, STUM, STX6, STX7, STXBP4, SUFU, SUGT1, SUPT5H, SUSD6, SVIL, SYMPK, SYNE2, SYNJ1, SYTL3, TACO1, TAF1, TAF6, TAGAP, TALDO1, TANGO6, TATDN1, TBC1D25, TBCEL, TBL1X, TBL3, TBPL1, TCF25, TCIRG1, TCP1, TCP11L1, TECPR1, TEP1, TET2, TEX101, TF, TGFBR1, TGIF2, THADA, THAP11, THAP4, THBS1, THRA, THUMPD1, TIAL1, TIFA, TIGD6, TIMM10, TIMM13, TIMM17A, TIMM22, TIMMDC1, TMC6, TMED3, TMED7, TMEM135, TMEM154, TMEM160, TMEM192, TMEM33, TMEM50A, TMEM87B, TMOD1, TMOD2, TMPRSS3, TMSB4X, TMX3, TNC, TNF, TNFAIP1, TNFRSF25, TNFSF12, TNFSF4, TNIK, TNIP1, TNKS, TNPO2, TNRC18, TNRC6B, TNS1, TOMM20, TOMM22, TOMM7, TOP2B, TP53BP2, TPCN2, TPH2, TRAF3IP3, TRAF4, TRAF7, TRAPPC2L, TRAPPC9, TRIB2, TRIM11, TRIM13, TRIM2, TRIM33, TRIM56, TRIM72, TRIT1, TRMT1L, TRNT1, TSFM, TSHZ2, TSLIG3A, TSPAN2, TSPAN5, TSPO, TSR1, TTC9C, TTLL12, TTLL3, TTLL5, TXN, TXNDC17, TXNDC5, TXNIP, TXNL4A, TXNRD1, TYMP, U2AF1, UBA5, UBAC1, UBALD2, UBE2H, UBE2K, UBE2N, UBFD1, UBL4A, UBQLN2, UCK2, UCP2, UGT1A1, UPF2, UPF3B, UPP1, UQCC2, UQCR11, UQCRC1, UQCRH, UQCRQ, URB2, URGCP, USP13, USP31, USP34, USP40, USP42, USP44, USP45, USP8, UTP18, UTRN, VAMP4, VAMP7, VBP1, VCAM1, VIM, VMA12, VMA21, VPS13A, VPS13D, VPS26A, VPS26B, VPS36, VPS39, VPS41, VTI1A, VWA8, WARS1, WASHC2A, WASHC2C, WASHC4, WDFY2, WDR12, WDR3, WDR59, WDR6, WDR75, WDR77, WDR83OS, WHAMM, WNK1, WNT10A, WRN, WSB1, XPOT, XRCC2, XRN1, XXYLT1, YIF1B, YRDC, YTHDC2, ZBED2, ZBED6, ZBTB32, ZBTB7B, ZBTB8B, ZC3H12A, ZC3H12D, ZC3H7A, ZDHHC17, ZDHHC2, ZDHHC21, ZEB1, ZER1, ZFC3H1, ZFHX3, ZFP36, ZFP36L1, ZFP36L2, ZFPM2, ZFYVE1, ZFYVE16, ZHX2, ZMYM6, ZNF107, ZNF12, ZNF136, ZNF141, ZNF146, ZNF236, ZNF276, ZNF292, ZNF302, ZNF316, ZNF33B, ZNF37A, ZNF43, ZNF440, ZNF446, ZNF462, ZNF471, ZNF486, ZNF506, ZNF518A, ZNF518B, ZNF568, ZNF569, ZNF573, ZNF621, ZNF624, ZNF641, ZNF652, ZNF667, ZNF713, ZNF721, ZNF736, ZNF746, ZNF749, ZNF75A, ZNF778, ZNF780B, ZNF81, ZNF813, ZNF84, ZNF879, ZNF891, ZNRF1, ZRANB3, ZSCAN29, ZSWIM1
Column: Table_1.xlsx-Ark1-Supplementary_Table_I
Caption: Click here for additional data file

Paper: PMC8170129
